Paper: PMC8216109
Source: Rummagene, which extracts columns of genes from supplementary tables. Genes are given as human symbols even where the study used another organism, and not in the table's order.

Column: fpsyg-12-671407.nxml--Mean
Genes (5): HLA-DRB1, CYRIB, TAB1, PSMD1, PLVAP
